Paper: PMC12093730
Gene lists read by software from the paper's tables and supplementary files (Rummagene). Names were converted to human gene symbols, whatever the organism studied; row order is not kept.

Column: 40813_2025_440_MOESM1_ESM.docx-0-Genes_1
Genes (18): LIPE AQP3 TJP1 PNPLA2 SLC1A1 NR1H4 SLC3A1 SLC7A1 SLC6A20 FADS2 SLC7A9 AQP9 AQP1 AQP7 FAS SLC7A7 CD36 SLC6A19
